Gene lists read by software from the paper's tables and supplementary files (Rummagene). Names were converted to human gene symbols, whatever the organism studied; row order is not kept.

Genes (29): AKT1, ALK, BRAF, BRCA1, BRCA2, CCND1, CCND2, CDKN2A, EGFR, ERBB2, FGFR1, FGFR2, FGFR3, IDH1, JAK2, KRAS, MCL1, MET, MLH1, NF1, NOTCH1, PIK3CA, PTCH1, PTEN, RET, RICTOR, ROS1, STK11, TP53
Column: fonc-10-00533.nxml--Unnamed_0
Caption: case reports (47–49). Other 9 case reports were extrapolated from the abovementioned full-text articles. **Table 1**  Summary of full-text articles and abstracts of studies in CUP patients with reported genomic alterations as analyzed through different NGS panels and potentially matched drugsN. ptsGene/PanelTP53KRASCDKN2APIK3CAAKT1METFGFR1FGFR2FGFR3JAK2CCND1CCND2BRCA2BRCA1PTCH1IDH1NOTCH1MLH1MCL1PTENERBB2RICTORBRAFNF1EGFRALKRETSTK11ROS1TML-highMSI-HComments

Paper: PMC7225282
